Paper: PMC6880446
Source: Rummagene, which extracts columns of genes from supplementary tables. Genes are given as human symbols even where the study used another organism, and not in the table's order.

Column: 13287_2019_1454_MOESM4_ESM.docx-0-Protein
Caption: that disassembles actin filaments, is a unique mechanosensitive protein of cytoskeletal network (Additional file **4**)  Additional file 4: Table S1. Core enrichment of proteins related to nuclear matrix and nuclear periphery identified using iTRAQ
Genes (5): CENPF, AKAP8, CFL2, PPIG, ZNF326
